Paper: PMC7338057
Gene lists read by software from the paper's tables and supplementary files (Rummagene). Names were converted to human gene symbols, whatever the organism studied; row order is not kept.

Column: elife-57492-supp2.txt--Gene
Caption: In total, we found 24 apaQTLs that affect protein expression, but not mRNA expression (**Supplementary file 2**)  ApaQTL whose lead SNP is nominally associated with protein expression levels but not expression.Table includes p-value and slope for the associated between the lead SNP and nuclear APA usage, gene expression levels, protein expression levels, and ribosome occupancy (as measured using ribo-seq)
Genes (24): RBBP5 NUP155 STX17 KPNB1 OAS1 MGME1 STXBP3 HTT SLX9 APOL2 STAP1 SQSTM1 CCDC47 PSMF1 DIP2B UQCC6 DOCK7 IFI44L PCYT1A ERAP1 MPHOSPH10 SACM1L EIF2A BTBD9
